Paper: PMC7025289
Source: Rummagene, which extracts columns of genes from supplementary tables. Genes are given as human symbols even where the study used another organism, and not in the table's order.

Column: main.nxml--System_Code
Caption: All systems were found (**Table 3**)  The mean particle size, polydispersity index, the percentage entrapment efficiency (%EE) and the percentage drug loading (%DL) of MOS in the prepared MOS-XPMs formulations ± SDF1F2F3F4F5F6F7F8
Genes (6): F8, ATP5PF, F2, F3, F7, F5
